Paper: PMC11264520
Source: Rummagene, which extracts columns of genes from supplementary tables. Genes are given as human symbols even where the study used another organism, and not in the table's order.

Column: 12950_2024_Article_400.nxml-Table_1-Gene_Assignment
Genes (46): ABCA1, AGO2, BCO1, BMF, CD55, CHD7, DDAH1, DENND5A, DUSP16, EREG, FAM234B, FOSB, GADD45A, GRAMD1B, HAS2, HMOX1, IFNGR1, IGFBP1, IL1B, INHBA, ITGB3, ITGB8, LAMC2, MAP3K8, MBOAT1, MMP1, MMP10, MMP13, MMP3, MOB3B, NAV3, PDCD1LG2, PLAT, PLCH1, PRDM1, RASSF5, SELE, SERPINB2, SERPINB9, SLC40A1, SLC7A6, STC1, TGFBR3, TMT1B, TNRC6B, TRIB2
